Paper: PMC5762365 (part 2 of 13)
Gene lists read by software from the paper's tables and supplementary files (Rummagene). Names were converted to human gene symbols, whatever the organism studied; row order is not kept.

Column: oncotarget-08-111866-s005.xlsx-Skhep1_hypometh_expup-gene
Caption: cells and 1233 in SKhep1 cells are both hypermethylated and downregulated relative to NorHep (**Supplementary Table 10**)
Genes (2042): AAR2, AARS2, AASS, ABCA1, ABCB8, ABCC2, ABCE1, ABCF1, ABHD12, ABHD2, ABHD5, ABI2, ABL1, ABL2, ABR, ABT1, ACAT2, ACD, ACOT7, ACTB, ACTG1, ACTN1, ACTR10, ADAM19, ADAM22, ADARB1, ADGRG1, ADGRG6, ADM, ADORA2B, ADPRS, ADRM1, ADSL, ADSS2, AEBP2, AEN, AFAP1, AFAP1L2, AGK, AGO1, AGO2, AGPS, AHNAK, AHNAK2, AHRR, AIRIM, AJUBA, AKAP10, AKIP1, AKR1B1, ALCAM, ALG13, ALKBH8, AMMECR1, AMMECR1L, AMOTL2, AMZ2, ANGPTL4, ANKLE2, ANKRD11, ANKRD13A, ANKRD26, ANKRD40, ANKRD50, ANKRD52, ANP32B, ANTXR2, ANXA1, AP1B1, AP1M1, AP1S2, AP2B1, AP3B1, AP3M2, AP3S1, APBB2, APEX2, APLP1, APOB, APOBEC3C, APOL6, ARAP3, ARF6, ARFGAP2, ARFGAP3, ARHGAP10, ARHGAP17, ARHGAP18, ARHGAP21, ARHGAP29, ARHGAP33, ARHGDIA, ARHGEF1, ARHGEF19, ARHGEF2, ARHGEF28, ARHGEF7, ARID1A, ARID1B, ARID2, ARL13B, ARL2BP, ARL4A, ARL4C, ARMC8, ARMCX3, ARMCX5, ARPC2, ARSK, ARV1, ASAP1, ASAP2, ASB1, ASB8, ASCC2, ASL, ASNS, ASXL1, ATAD2, ATAD5, ATF1, ATF6B, ATG12, ATG7, ATIC, ATL3, ATN1, ATP2B4, ATP5F1B, ATP5MG, ATP5MJ, ATP6V0E2, ATP6V1D, ATP8B1, ATP8B2, ATP9A, ATR, ATXN10, ATXN2L, AURKA, AURKAIP1, AURKB, AXL, B4GALT2, BACH1, BAG6, BANF1, BARD1, BAX, BAZ1B, BBS10, BBX, BCAP29, BCAP31, BCAR3, BCL10, BCL7C, BDNF, BEX3, BHLHE40, BICRA, BIRC2, BIRC6, BIVM, BLMH, BLOC1S2, BLTP3A, BLZF1, BMAL2, BMPR2, BMS1, BNIP1, BNIP3L, BOK, BPTF, BRCA2, BRMS1, BST2, BTBD10, BTBD3, BTF3, BTG3, BTN2A1, BTN3A2, BUB1B, BUB3, BUD31, BYSL, BZW1, C10orf88, C11orf68, C12orf43, C12orf75, C17orf75, C18orf54, C19orf12, C19orf47, C1QBP, C1orf35, C1orf52, C21orf58, C2CD5, C6orf47, C6orf62, C8orf33, CABLES1, CACYBP, CAD, CALCOCO2, CALD1, CAMK2N1, CAMKK2, CAMTA2, CAP1, CAPG, CAPN10, CAPN2, CAPZB, CARS1, CASC3, CASK, CASKIN2, CASP8, CAST, CAV1, CAV2, CAVIN1, CBFB, CBLL1, CBX3, CBX5, CC2D1B, CCDC124, CCDC22, CCDC47, CCDC50, CCDC59, CCDC71L, CCDC80, CCDC85B, CCDC86, CCDC88A, CCDC93, CCDC9B, CCM2, CCN1, CCNB1, CCND1, CCNE1, CCNJ, CCNY, CCP110, CCSAP, CCT4, CD151, CD44, CD59, CD63, CD74, CDC16, CDC20, CDC27, CDC42, CDC42EP1, CDC42EP3, CDC5L, CDC6, CDC73, CDCA3, CDCA7L, CDK11B, CDK12, CDK16, CDK17, CDK2AP1, CDK4, CDK6, CDKN1A, CDKN2C, CDT1, CDV3, CDYL, CEBPZOS, CELF1, CELSR3, CENPA, CENPB, CENPF, CENPH, CENPI, CENPM, CENPN, CENPT, CENPV, CENPW, CEP120, CEP131, CEP135, CEP152, CEP170, CEP295, CEP350, CEP63, CEP70, CEP72, CEP89, CERS2, CETN2, CFAP20, CFAP36, CFDP1, CFLAR, CGAS, CGGBP1, CHAC1, CHAF1B, CHAMP1, CHCHD2, CHCHD5, CHCHD6, CHD1L, CHD3, CHD9, CHEK1, CHIC2, CHMP1A, CHMP4B, CHORDC1, CHPT1, CHTOP, CIT, CITED2, CKAP2L, CKAP4, CLASP1, CLCN5, CLIC1, CLIC4, CLINT1, CLIP4, CLMP, CLPB, CLPTM1L, CLSPN, CLTB, CMIP, CMPK1, CMSS1, CMTM3, CMTR1, CNIH4, CNOT1, CNPPD1, CNPY3, CNTROB, COA1, COG1, COIL, COL13A1, COL18A1, COL4A2, COMMD1, COMMD5, COMMD9, COP1, COPRS, COPS3, COPS7A, COPS9, COPZ1, COQ2, CORO1C, COTL1, COX14, COX7A2L, CPEB2, CRACR2A, CRADD, CRCP, CREB1, CRELD2, CRK, CROT, CRTC3, CRYZL1, CSGALNACT2, CSNK1D, CSPP1, CSTF2, CSTF2T, CTDNEP1, CTHRC1, CTNNA1, CTNNBL1, CTPS1, CTSB, CTSZ, CTU2, CUEDC1, CUL4B, CUTA, CXCL2, CXXC1, CXorf38, CYB5R2, CYB5R3, CYB5R4, CYBRD1, CYCS, CYFIP2, CYLD, CYP20A1, CYREN, CZIB, DAGLB, DARS1, DAXX, DBF4B, DCAF1, DCAF4, DCK, DCLRE1B, DCLRE1C, DCP1B, DCPS, DCTN3, DDAH2, DDB1, DDX10, DDX18, DDX20, DDX21, DDX31, DDX41, DDX42, DDX49, DDX50, DDX51, DDX52, DDX6, DENND1B, DENND3, DENND5A, DENND5B, DEPDC1, DEPDC1B, DGKA, DHX16, DHX33, DHX35, DHX37, DHX9, DIP2C, DLAT, DMKN, DMPK, DNA2, DNAAF5, DNAH14, DNAJA1, DNAJB1, DNAJB2, DNAJB6, DNAJC2, DNAJC6, DNM1L, DNMBP, DNMT1, DNPEP, DOCK7, DPAGT1, DPH1, DPY19L1, DPYSL2, DRAM1, DRC9, DSN1, DST, DTD1, DTD2, DTL, DTNBP1, DTX2, DUSP12, DUSP23, DUSP3, DVL2, DYNC1H1, DYNC1I2, DYNC2H1, E2F1, E2F4, E2F7, EBNA1BP2, EBP, ECI2, ECSIT, EDN1, EED, EEF1B2, EEIG2, EFEMP2, EFHC1, EFHD2, EGFR, EGLN1, EHBP1L1, EHD1, EHD2, EIF1B, EIF2AK4, EIF2B1, EIF2B2, EIF2B3, EIF3A, EIF3B, EIF3E, EIF3G, EIF3H, EIF3I, EIF3L, EIF4H, EIF5, EIF5A, EIF5AL1, EIF5B, EIF6, ELAC2, ELF4, ELK3, ELL2, ELOVL1, ELP3, EME1, EMP1, EMP3, ENTPD1, ENTPD7, EOGT, EP400, EPG5, EPN1, EPS15, EPS15L1, EPS8, ERC1, ERCC2, ERCC3, ERCC6L, ERGIC1, ERI1, ERI3, ESD, ESPL1, ESYT2, ETHE1, ETS1, ETV4, EVI5, EWSR1, EXO1, EXOC1, EXOC2, EXOC6B, EXOC7, EXOSC10, EXOSC5, EXOSC6, EXOSC7, EXT1, EXTL3, EYA3, EZH1, F3, FADS1, FAM107B, FAM111B, FAM167A, FAM174B, FAM204A, FAM20B, FAM20C, FAM241B, FAM32A, FAM50A, FANCA, FANCE, FANCF, FANCG, FANCI, FANCM, FARP1, FARSA, FARSB, FAS, FASN, FASTKD4, FBXL18, FBXO25, FBXO4, FBXW8, FCHSD2, FDPS, FER, FEZ2, FGFR1, FHIP2A, FHL2, FHOD1, FICD, FIGNL1, FJX1, FKBP10, FKBP11, FKBP2, FLCN, FLNA, FLNB, FLNC, FLOT1, FMNL1, FMNL3, FMR1, FN1, FN3KRP, FOSL1, FOSL2, FOXJ2, FOXJ3, FOXK2, FOXN2, FOXP1, FRA10AC1, FRG1, FRMD6, FSTL3, FTSJ1, FXYD5, FYTTD1, FZD2, G3BP1, G6PC3, GADD45A, GALNT2, GAPDH, GART, GAS2L1, GBF1, GCFC2, GCN1, GCNT2, GDAP1, GDF15, GDI2, GEMIN5, GEMIN6, GEMIN7, GGH, GID4, GINS2, GINS3, GIPC1, GLO1, GLRX3, GLTP, GMEB2, GMNN, GMPPA, GMPS, GNA12, GNA13, GNAI2, GNAI3, GNAS, GNB1, GNB2, GNG12, GNG5, GOLGA3, GOLGA7, GON4L, GORASP2, GOSR1, GPAA1, GPATCH2, GPATCH4, GPATCH8, GPD2, GPHN, GPN1, GPN2, GPR176, GPRASP3, GPRC5A, GPSM2, GPX1, GRAMD2B, GRWD1, GTF2A1, GTF2F2, GTPBP10, GTSE1, GUK1, GULP1, GUSB, GYG1, GZF1, H1-0, H3-3B, H3-5, HACD1, HARS2, HAUS5, HAUS8, HBEGF, HCCS, HCFC1, HDAC7, HDGFL3, HEATR6, HEBP1, HECTD4, HEG1, HERC2, HERPUD2, HGS, HIBCH, HIKESHI, HILPDA, HIPK1, HIPK2, HIRIP3, HIVEP1, HJURP, HK1, HK2, HLA-DMA, HMGA1, HMGN1, HMGXB4, HMOX1, HNRNPA1, HNRNPAB, HNRNPD, HNRNPH3, HNRNPL, HNRNPM, HNRNPU, HOMER3, HOOK3, HPCAL1, HPRT1, HPS1, HRAS, HRH1, HSD17B10, HSF1, HSP90AA1, HSP90AB1, HSPA13, HSPA1B, HSPA2, HSPA4L, HSPA5, HSPA9, HSPG2, HTRA2, HUWE1, IARS2, ICE1, IFIT2, IFIT3, IFIT5, IFITM2, IFNGR2, IFRD1, IFRD2, IFT122, IFT172, IFT20, IFT52, IFT54, IFT56, IFT70A, IGF2BP2, IGF2BP3, IGFBP3, IKZF4, IL18, ILF2, ILKAP, INCENP, INPP4B, INPP5B, INPP5K, INSIG2, INTS1, INTS11, INTS2, INTS6, IPO11, IPO5, IQGAP1, IQGAP3, IRAK1, IRF1, IRS2, ISOC1, ITGA5, ITGA6, ITGAE, ITGB1, ITGB1BP1, ITGB2, ITGB3BP, ITGB4, ITPRID2, ITPRIP, ITSN2, IVNS1ABP, IWS1, JAK1, JARID2, JMJD6, JUN, KAT6A, KAT7, KCTD11, KCTD15, KCTD2, KCTD20, KCTD9, KDM1A, KDM4A, KHDRBS3, KIAA0586, KIF11, KIF13A, KIF18B, KIF22, KIF23, KIF4A, KIF4B, KIFBP, KIFC1, KIN, KIRREL1, KLC2, KLF6, KLF7, KMT2A, KMT2D, KMT2E, KNSTRN, KPNA1, KPNA2, KPNA3, KRIT1, KRR1, KRT8, KRT80, LACTB, LAGE3, LAMB1, LAPTM4A, LARP1, LARP4, LARP4B, LASP1, LBR, LDHA, LDLRAD3, LEMD2, LGALS1, LHFPL6, LIG1, LIG3, LIMA1, LIMCH1, LIN54, LLPH, LMF2, LMNA, LMNB1, LMNB2, LMO4, LMO7, LNPK, LONRF1, LPAR1, LPIN1, LPP, LRATD2, LRCH1, LRCH3, LRIF1, LRIG1, LRP4, LRRC23, LRRC37B, LRRC47, LRRCC1, LRRFIP1, LRRK1, LSM10, LSM2, LSM6, LSM8, LTBP4, LTN1, LTO1, LY6E, LYRM4, LYST, MACF1, MACROH2A2, MAD1L1, MAFF, MAGED1, MAGOH, MAGOHB, MAN2A1, MANEAL, MANF, MAP1LC3B2, MAP2K3, MAP3K6, MAP4, MAP4K4, MAP4K5, MAPK7, MAPK8, MAPKAP1, MAT2A, MATN2, MBD1, MBNL2, MBOAT1, MCFD2, MCM10, MCM3, MCM5, MCM6, MCMBP, MCUB, MDFIC, MDM4, ME3, MEAK7, MECR, MED10, MED13L, MED14, MED15, MED24, MED30, MED31, MED8, MED9, MEF2D, MET, METTL21A, METTL2A, METTL3, METTL8, MFN2, MGA, MGLL, MGME1, MICAL2, MICAL3, MICALL1, MID1, MIEF1, MIER1, MIS18BP1, MKI67, MKS1, MLLT10, MLPH, MLX, MMGT1, MMP14, MMS19, MOCS2, MOCS3, MON2, MORC2, MORF4L2, MPDU1, MPV17, MRPL11, MRPL13, MRPL14, MRPL15, MRPL17, MRPL3, MRPL36, MRPL39, MRPL51, MRPL58, MRPS10, MRPS12, MRPS15, MRPS22, MRTFA, MSH2, MSH6, MSL3, MSLN, MTA2, MTCH1, MTCL2, MTDH, MTG2, MTNAP1, MTOR, MTR, MTRFR, MTRR, MTX2, MUL1, MVB12A, MVB12B, MVP, MXRA8, MYADM, MYBBP1A, MYBL2, MYC, MYCBP2, MYDGF, MYEOV, MYG1, MYL9, MYLK, MYO10, MYO1B, MYO1C, MYO5A, MYO9B, MZT1, MZT2A, NAA10, NAB1, NABP1, NABP2, NAP1L4, NARF, NAV1, NAV2, NAV3, NBAS, NBPF1, NCAPG, NCAPH2, NCBP3, NCKAP1, NCKAP5L, NCOA6, NCOR1, NCOR2, NDC1, NDC80, NDE1, NDEL1, NDST1, NDUFA1, NDUFA12, NDUFB11, NDUFV3, NEDD1, NEDD4L, NEIL2, NEIL3, NEK2, NEK6, NEK7, NELFE, NEMF, NEMP2, NENF, NET1, NEURL4, NF2, NFE2L3, NFIL3, NFKB1, NFKB2, NFKBIB, NFU1, NFYB, NFYC, NGDN, NHP2, NIBAN2, NIF3L1, NIN, NIPAL3, NKAP, NKAPD1, NLE1, NLRP1, NME1, NME4, NME6, NMI, NMT1, NOAZFP, NOC2L, NOC3L, NOC4L, NOL10, NOLC1, NOM1, NONO, NOPCHAP1, NOTCH2, NPAS2, NPEPPS, NPM1, NR1H2, NR2C2AP, NR2F2, NRAS, NRBP1, NRDC, NRF1, NRGN, NRM, NRSN2, NSD1, NSD2, NSDHL, NSUN2, NT5C, NT5E, NTPCR, NUAK1, NUB1, NUDC, NUDT1, NUDT21, NUDT3, NUFIP2, NUP107, NUP155, NUP160, NUP205, NUP62, NUP93, NUTF2, OBI1, OLA1, OPA1, ORC2, ORC5, OS9, OSBPL3, OSBPL8, OTUB1, OTUD7B, OXA1L, OXSR1, P3H1, P3H2, P4HB, PAAF1, PABIR2, PABPC1, PABPC1L, PABPC3, PABPC4, PACS1, PACSIN3, PAK2, PANK4, PAPSS2, PARD3, PARVA, PASK, PATL1, PBDC1, PBK, PCBP1, PCBP4, PCGF5, PCID2, PCIF1, PCNA, PCNT, PCNX3, PCSK7, PDCD5, PDCD6, PDCD7, PDE12, PDGFA, PDIA5, PDIA6, PDK1, PDLIM5, PDRG1, PEA15, PEAR1, PEMT, PES1, PEX14, PEX26, PFDN1, PFDN5, PFDN6, PFKFB3, PFKFB4, PFKL, PFKP, PFN1, PFN2, PGAM1, PGAM5, PGK1, PGLS, PGM2, PGPEP1, PGS1, PHACTR4, PHC2, PHF10, PHF14, PHF19, PHF20L1, PHF3, PHGDH, PHKB, PHLDB2, PHRF1, PICALM, PIDD1, PIEZO1, PIGA, PIGT, PIGU, PIK3CD, PIMREG, PINK1, PIP4K2A, PITPNM2, PITRM1, PKM, PKN3, PLAAT3, PLAU, PLBD1, PLCB2, PLCE1, PLEC, PLEKHA5, PLEKHM2, PLIN2, PLK2, PLK3, PLOD3, PLP2, PLRG1, PLS3, PMM1, PMP22, PNMA2, PODXL, POFUT4, POLA2, POLE, POLE4, POLH, POLK, POLQ, POLR1B, POLR1E, POLR1F, POLR2D, POLR2J, POLR3B, POLR3F, POLR3G, POP5, POP7, PORCN, POU2F1, PPIE, PPIL2, PPIP5K2, PPM1D, PPM1F, PPM1G, PPP1CC, PPP1R14B, PPP1R18, PPP1R3B, PPP1R9B, PPP2CB, PPP2R1A, PPP2R3A, PPP2R5D, PPP6R1, PPRC1, PQBP1, PRC1, PRDM11, PRELID1, PRIMPOL, PRKAG2, PRKAR1A, PRKAR2A, PRKAR2B, PRKCA, PRKCE, PRKX, PRMT1, PRMT2, PRMT5, PRNP, PROCR, PRPF3, PRPF40A, PRPF6, PRPF8, PRPS1, PRPS2, PRPSAP1, PRR5L, PRRC1, PRRC2C, PRRG1, PSD3, PSMA1, PSMC2, PSMD1, PSMD11, PSMD14, PSMD2, PSMD4, PSMD6, PSMD7, PSMG4, PTAR1, PTDSS2, PTP4A1, PTPN14, PTPN21, PTPN23, PTPRM, PTPRS, PUF60, PUM2, PUM3, PURA, PVR, PWP1, PWWP2A, PXK, PXN, PYGB, PYGL, QKI, QSER1, QTMAN, QTRT2, R3HCC1, R3HCC1L, RAB11FIP5, RAB1B, RAB22A, RAB32, RAB3GAP1, RAB5C, RAB7A, RAB8B, RABGAP1L, RAC2, RACGAP1, RAD18, RAD51AP1, RAD51D, RAD52, RAI14, RALA, RALB, RALY, RAN, RAP1GAP2, RAP2B, RAPH1, RASA3, RASAL2, RASSF1, RB1, RBBP7, RBL1, RBM12, RBM12B, RBM19, RBM22, RBM28, RBM41, RBM43, RBM45, RBM6, RBMX2, RBMXL1, RBPMS, RCC2, RDX, RECQL4, RECQL5, RELB, RER1, REXO2, RFC2, RFC3, RFC5, RFNG, RFT1, RFWD3, RGMB, RHBDD1, RHEB, RIC8A, RIN1, RIN2, RIN3, RIOK1, RIOX2, RIPK2, RIPK4, RIPOR1, RLIG1, RLIM, RNASEH2A, RNASEH2B, RNASEH2C, RND3, RNF111, RNF181, RNF19A, RNF2, RNF20, RNF213, RNF216, RNF8, RO60, ROBO3, RPA2, RPAP3, RPE, RPF1, RPIA, RPL10, RPL10A, RPL14, RPL19, RPL26, RPL26L1, RPL36AL, RPL5, RPN1, RPP30, RPS18, RPS19, RPS19BP1, RPS27L, RPS29, RPS3, RPS5, RPS6KA4, RPS6KA5, RPS7, RPSA2, RPTOR, RRAGC, RRAS2, RRM2, RRM2B, RRP1, RRP12, RRP15, RRS1, RSBN1, RSL24D1, RSU1, RTCB, RTF2, RTN4, RTRAF, RUNX1, RUNX2, RXRB, RXYLT1, S100A10, S100A11, S100A16, S100A6, SAAL1, SACK1D, SACS, SAE1, SAFB, SAMD4B, SAMD9, SAMM50, SAMTOR, SAP30BP, SASS6, SAXO6, SBF2, SCFD2, SCLT1, SCRIB, SCRN1, SDC1, SDC4, SDCCAG8, SDHB, SEC11C, SEC14L1, SEC14L2, SEC22C, SEC24D, SEC31A, SEC61A1, SEC61G, SEL1L, SELENOH, SELENON, SEMA3C, SENP1, SEPHS1, SERINC2, SERPINA1, SERPINB6, SERPINB8, SERPINE1, SERPINE2, SERPINH1, SESN2, SF1, SF3B2, SFPQ, SFR1, SFSWAP, SFXN3, SFXN4, SGK1, SGMS1, SGO2, SH2B3, SH2D4A, SH3BGRL3, SH3BP5L, SH3GLB1, SH3KBP1, SH3RF3, SH3TC2, SHC1, SHISA5, SHMT2, SIK1, SIKE1, SKIC2, SKIL, SLC10A3, SLC12A4, SLC15A4, SLC16A2, SLC16A3, SLC19A1, SLC1A4, SLC20A1, SLC25A3, SLC25A37, SLC25A5, SLC27A1, SLC27A4, SLC29A1, SLC2A1, SLC30A4, SLC35B1, SLC36A4, SLC38A1, SLC38A2, SLC38A9, SLC39A10, SLC39A13, SLC9A7, SLF2, SMAD5, SMARCB1, SMARCC1, SMARCD1, SMC6, SMG9, SMIM12, SMIM29, SMIM30, SMPD4, SMS, SMTN, SMUG1, SMURF1, SMYD3, SMYD5, SNAPC1, SND1, SNRNP200, SNRNP48, SNRPB2, SNRPF, SNRPG, SNX16, SNX19, SNX2, SNX24, SNX33, SNX4, SNX6, SNX8, SOAT1, SOCS3, SOCS5, SORBS2, SORBS3, SOS1, SOS2, SOX13, SOX9, SP100, SP110, SPAG7, SPAG9, SPARC, SPATS2, SPATS2L, SPC24, SPDL1, SPRY2, SPRY4, SPRYD3, SPTBN1, SQOR, SRA1, SRGAP1, SRI, SRM, SRP19, SRP68, SRPRB, SRRT, SRSF1, SRSF3, SSBP4, SSH2, SSR2, SSR3, SSRP1, ST3GAL4, ST6GAL1, STARD13, STARD4, STARD9, STAT3, STEAP1, STEEP1, STK10, STK25, STK3, STK32C, STK40, STMN1, STOM, STRAP, STX4, SUGP2, SUMF2, SUMO3, SUPT16H, SUPT3H, SUPT6H, SVIL, SVIP, SWAP70, SYDE2, SYNE2, SYS1, SZT2, TAB1, TACO1, TAF11, TAF1B, TAF3, TAF9B, TAGLN2, TAMM41, TAP1, TAP2, TASOR2, TBC1D15, TBC1D2, TBC1D23, TBC1D31, TBCB, TBCC, TBCD, TCEAL4, TCF19, TCOF1, TCP11L1, TCTN2, TDP2, TEAD4, TECPR1, TEFM, TENT2, TENT4A, TEX2, TEX261, TEX30, TFAP4, TFDP1, TFE3, TFIP11, TGFB1I1, TGIF2, TGM2, THAP12, THAP3, THBS1, THOC2, THOC5, THRAP3, THSD4, THUMPD2, TIAM1, TIMELESS, TIMM10, TIMM50, TIMP1, TIMP2, TK1, TLN2, TM4SF1, TM7SF3, TMBIM1, TMCC3, TMCO1, TMEM101, TMEM107, TMEM109, TMEM11, TMEM126A, TMEM138, TMEM147, TMEM168, TMEM170B, TMEM177, TMEM218, TMEM237, TMEM39B, TMEM44, TMEM65, TMEM97, TMSB10, TMSB4X, TNFAIP1, TNFAIP2, TNFAIP8L2-SCNM1, TNFRSF10B, TNFRSF1A, TNPO1, TNS3, TOM1L2, TOMM22, TOMM40, TOMM70, TONSL, TOP1, TOP2A, TOP3A, TOR3A, TP53, TP53BP2, TP53INP1, TPI1, TPM1, TPM2, TPM3, TPM4, TPR, TPRKB, TPST1, TRADD, TRAF2, TRAF6, TRAIP, TRAM2, TRDMT1, TRIM14, TRIM27, TRIM35, TRIM5, TRIM6, TRIM65, TRIO, TRIP10, TRIP12, TRIP6, TRMT2A, TRMT2B, TRMT6, TRMT61A, TRMU, TRNP1, TRPC1, TRPC4AP, TRRAP, TSC22D2, TSLIG3A, TSLIG3C, TSPAN14, TSPO, TSR1, TSSC4, TTC19, TTC21B, TTC27, TTC31, TTC33, TTC7B, TTF2, TTL, TTLL4, TTLL5, TTLL7, TTYH3, TUBA1A, TUBA1B, TUBA1C, TUBB, TUBB2A, TUBB6, TUBE1, TUBGCP2, TUBGCP3, TUFT1, TULP3, TUSC2, TXLNG, TXNDC15, TXNDC9, TXNL4B, TXNRD2, U2AF1, UACA, UAP1, UBAP2L, UBASH3B, UBE2C, UBE2D2, UBE2E3, UBE2G1, UBE2H, UBE2J2, UBE2L6, UBE2S, UBE2Z, UBE3C, UBL3, UBLCP1, UBR4, UBR5, UBXN1, UCHL5, UGCG, ULK2, UPF1, UPF2, UQCRFS1, USF1, USP1, USP13, USP21, USP22, USP31, USP36, USP39, USP48, UTP11, UTP6, VAC14, VAMP2, VARS1, VCL, VDAC1, VDAC3, VEZT, VIRMA, VKORC1L1, VOPP1, VPS13B, VPS13D, VPS25, VPS26B, VPS28, VPS36, VPS37B, VPS50, VPS51, VPS52, VPS54, VRK1, WASF2, WDFY1, WDFY2, WDHD1, WDR1, WDR11, WDR3, WDR33, WDR35, WDR36, WDR43, WDR45B, WDR46, WDR47, WDR74, WDR76, WDR81, WEE1, WIPI1, WIZ, WNK1, WNT3, WRAP53, WRN, WWC2, WWTR1, XPNPEP1, XPO1, XPO5, XPO7, XPOT, XRCC1, XRCC4, XRCC5, XRN1, XRN2, YAF2, YARS2, YBX1, YEATS2, YEATS4, YIF1A, YIPF5, YLPM1, YWHAE, YWHAQ, YWHAZ, YY1AP1, ZBTB11, ZBTB17, ZBTB18, ZBTB21, ZBTB38, ZBTB9, ZC3H12C, ZC3H13, ZC3H14, ZC3H3, ZC3HC1, ZCCHC9, ZFAND2A, ZFAND3, ZFP36L1, ZFP36L2, ZFR, ZKSCAN5, ZKSCAN8, ZMAT2, ZMAT3, ZMYM1, ZNF101, ZNF146, ZNF180, ZNF185, ZNF212, ZNF217, ZNF219, ZNF22, ZNF232, ZNF239, ZNF260, ZNF268, ZNF274, ZNF280C, ZNF292, ZNF318, ZNF343, ZNF367, ZNF37A, ZNF384, ZNF449, ZNF45, ZNF462, ZNF473, ZNF480, ZNF507, ZNF512, ZNF514, ZNF532, ZNF544, ZNF579, ZNF584, ZNF587B, ZNF622, ZNF654, ZNF655, ZNF714, ZNF746, ZNF777, ZNF780B, ZNF830, ZNF84, ZNF875, ZNHIT6, ZNRD2, ZPR1, ZSCAN25, ZSWIM4, ZSWIM8, ZW10, ZWILCH, ZXDB, ZYX, ZZEF1

Column: oncotarget-08-111866-s005.xlsx-Skhep1_hypermeth_expdown-gene_id
Caption: cells and 1233 in SKhep1 cells are both hypermethylated and downregulated relative to NorHep (**Supplementary Table 10**)
Genes (1232): ABCA2, ABCC1, ABCC5, ABCD1, ABHD10, ABHD17B, ABHD4, ABITRAM, ABRACL, ACAA1, ACAD10, ACADM, ACAP3, ACBD5, ACSL1, ACTMAP, ACTR6, ADAM15, ADAMTSL5, ADAR, ADD1, ADD3, ADGRA3, ADGRB2, ADGRE5, ADI1, AFG3L2, AFMID, AGAP1, AGAP3, AGGF1, AGL, AGTPBP1, AHCYL2, AIFM2, AKAP1, AKAP12, AKAP8L, AKIRIN2, ALAS1, ALDH3A2, ALDH3B1, ALG1, ALG6, AMPD3, ANKH, ANKMY1, ANKRD12, ANKRD27, ANKZF1, ANP32A, ANXA6, ANXA7, AOPEP, AP1G1, AP1M2, AP2A2, AP3D1, APH1A, APLP2, APRT, ARAP1, ARF3, ARFGEF3, ARHGAP27, ARHGAP32, ARHGAP45, ARHGEF10L, ARHGEF12, ARHGEF17, ARL15, ARL8B, ARPC4, ARRB1, ARRDC1, ASAH1, ASAP3, ASCC1, ASPH, ASPNAT, ATG14, ATL2, ATP11A, ATP5F1A, ATP5F1D, ATP5MK, ATP6V0B, ATP6V1G1, ATPAF1, ATXN1, AXIN1, B3GALNT1, B3GALT6, B4GALNT4, B4GALT3, B4GALT7, BAHD1, BAK1, BAMBI, BBS7, BBS9, BCAM, BCAS4, BCAT2, BCL2L13, BCL9, BCLAF3, BCR, BID, BIN1, BKGD, BLVRA, BMI1, BMP1, BMPR1A, BRAT1, BRD1, BRF1, BRI3BP, BRPF1, BRWD1, BSDC1, BSG, BTBD2, BZW2, C19orf53, C1QTNF6, C1orf115, C1orf198, C21orf91, C2orf69, CABIN1, CABLES2, CACHD1, CALCOCO1, CALM1, CAMK2G, CAMKK1, CAMTA1, CARD19, CARD8, CARNMT1, CASP4, CASP6, CBFA2T2, CBR1, CBX2, CBX4, CCDC167, CCDC25, CCDC88C, CCNL2, CD2AP, CD2BP2, CD320, CD46, CD58, CD81, CD9, CDC14B, CDC34, CDC42EP2, CDC42EP4, CDCA7, CDK5R1, CDKN1B, CDR2, CDR2L, CEMIP2, CEP170B, CEP192, CEP68, CEPT1, CERK, CERS6, CES2, CGRRF1, CHD2, CHD6, CHLSN, CHMP1B, CHMP4C, CHPF, CHST12, CHST3, CIRBP, CITED4, CIZ1, CKB, CLASP2, CLCN4, CLDN12, CLDN7, CLEC16A, CLK2, CLN6, CLU, CMTM4, CMTR2, CNKSR3, CNOT10, CNOT11, CNOT12, CNOT6, CNOT8, CNTNAP1, COASY, COPS2, COQ10B, COQ7, CORO1B, COX7A2, CPAP, CPE, CPOX, CPPED1, CPSF3, CPT1A, CPT2, CREBBP, CREBL2, CREBRF, CREG1, CRISPLD2, CRY2, CSF1, CSRNP1, CSRP1, CSTB, CSTPP1, CTBP2, CTDP1, CTDSP2, CTDSPL, CTIF, CTNS, CTSH, CTSL, CUEDC2, CUX1, CYB561, CYB5A, CYB5R1, CYBC1, CYRIB, CYTH1, D2HGDH, DAAM1, DAZAP2, DBN1, DBNDD1, DCAF10, DCAF12, DCAKD, DCTD, DCTN6, DCUN1D4, DCXR, DDA1, DDAH1, DDHD1, DDHD2, DDR1, DDX39B, DEAF1, DECR1, DENND2B, DEPDC5, DERL1, DFFA, DGAT1, DGCR2, DGKD, DIP2A, DIP2B, DLGAP4, DMD, DNAJA2, DNAJA3, DNAJC25, DNAJC5, DNMT3A, DOP1B, DPP3, DPP7, DRC4, DSG2, DTNB, DUS1L, DYRK2, E2F2, E4F1, ECE1, ECH1, ECHDC1, ECHDC2, ECI1, ECM1, EEF1A1, EEFSEC, EEIG1, EFNA1, EFR3A, EGFL7, EHMT1, EIF4G1, ELF1, ELMO2, ELOVL7, EMC2, EMC8, ENDOV, ENTPD6, ENTREP3, EPAS1, EPB41, EPB41L1, EPDR1, EPHB2, EPHX1, EPN2, EPOR, EPS8L2, ERBB3, ERLIN2, ESRRA, ETS2, EVA1C, EXOC8, F11R, FAH, FAM120AOS, FAM135A, FAM13B, FAM169A, FAM171A1, FAM171B, FAM193B, FAM219B, FAM234B, FAM53B, FAM8A1, FARP2, FAT1, FBH1, FBRS, FBRSL1, FBXO21, FBXO3, FBXO41, FBXW5, FDFT1, FDX1, FERMT1, FGFR4, FHL3, FIS1, FLAD1, FLOT2, FLYWCH2, FMN1, FNBP1L, FNDC3A, FOXN3, FOXO1, FOXO3, FOXRED2, FRMD5, FTL, FUCA1, FXN, FYRD1, FZD7, GAB1, GABARAPL1, GABARAPL2, GABPB2, GAK, GALE, GALNT10, GALNT11, GALNT7, GATAD2B, GATD3, GBA1, GCAT, GCDH, GCLM, GDI1, GET1, GFM2, GFPT1, GGA2, GHDC, GHITM, GLB1, GLI2, GLIS2, GLUD2, GMCL1, GMDS, GNL1, GNPDA1, GNPNAT1, GNS, GOLGA2, GOLGA8A, GOLGB1, GORAB, GPALPP1, GPAM, GPAT3, GPC1, GPD1L, GPR180, GPT2, GRAMD1A, GRAMD4, GRK3, GRK6, GRPEL1, GSDMD, GSE1, GSKIP, GSN, GSPT1, GSR, GTF2E2, GTPBP3, H6PD, HACL2, HBP1, HDAC11, HDAC4, HDAC5, HEATR3, HEATR5A, HEXD, HEXIM1, HEYL, HIGD1A, HINT2, HIP1R, HLA-A, HLA-B, HLCS, HMBS, HMGCL, HMGXB3, HMOX2, HNRNPH1, HOMER2, HOXB13, HOXB3, HOXB5, HOXB6, HOXB7, HOXB9, HSBP1, HSD17B4, HSPA12A, HSPA4, HTATIP2, HYAL2, IBA57, IBTK, ICAM1, ICE2, ID3, IDE, IDH2, IFFO2, IFNGR1, IFT38, IFT74, IFT81, IGF2R, IL17RC, IMPDH1, INF2, INSR, IQSEC2, IREB2, IRF2BPL, ISG20L2, ISYNA1, ITGB5, ITM2C, ITPK1, JADE3, JMJD8, JMY, JUP, KANK1, KANK2, KANSL3, KAZN, KBTBD6, KCNAB2, KDM4C, KIAA0930, KIAA1549, KIAA1671, KIAA2013, KIF13B, KIF16B, KIF1B, KLC4, KLF11, KLF13, KLHDC4, KLHL2, KLHL21, KLHL24, KLHL27, KLHL36, KLHL42, KRAS, KTN1, LACTB2, LAMA5, LAMC2, LAMTOR4, LAMTOR5, LAPTM4B, LARP1B, LATS1, LCMT1, LDLR, LDLRAP1, LEF1, LEPROTL1, LETM1, LGALS3, LGALS8, LGALSL, LGR4, LIAS, LITAF, LMBRD1, LONP2, LPCAT1, LPCAT3, LPIN3, LRBA, LRFN4, LRP3, LRP5, LRP6, LRP8, LRRC1, LRRC45, LRRC8B, LRRC8D, LRRFIP2, LRSAM1, LSM14A, LTB4R, LTBP1, LTBP3, LUC7L, LYN, LYPLA2, LZTFL1, MACROH2A1, MADD, MAEA, MAFG, MAGED2, MALT1, MAN1A1, MAN1B1, MAN2A2, MAN2C1, MAP2K7, MAP3K1, MAP3K11, MAP3K21, MAP4K2, MAPK11, MAPK12, MAPK13, MAPK3, MAPKBP1, MAPRE2, MARCKSL1, MARK2, MARVELD1, MATCAP1, MATCAP2, MATR3, MBD4, MCCC2, MCL1, MCOLN2, MDK, ME1, MECP2, MED13, MED16, MEF2A, MEN1, MESD, METRNL, METTL14, METTL26, METTL6, MEX3D, MFHAS1, MFSD1, MFSD8, MGST1, MGST3, MIB1, MIB2, MICAL1, MICU1, MIGA2, MKNK2, MKRN1, MKRN2, MLEC, MLLT3, MLST8, MMD, MMP15, MND1, MOCOS, MOCS1, MOSPD1, MOV10, MPG, MPI, MPP2, MPP3, MRC2, MRPL16, MRPL28, MRPL34, MRPL4, MRPL41, MRPS25, MRPS26, MRPS30, MRPS31, MRPS9, MRTFB, MTARC2, MTERF4, MTF1, MTFR1L, MTHFR, MTM1, MTMR14, MUTYH, MYH10, MYL6B, NAA35, NACC2, NAGA, NAPG, NAXD, NBEA, NCBP1, NCK2, NCOA7, NCR3LG1, NCS1, NDRG1, NDUFA8, NDUFAB1, NDUFAF6, NEK9, NELFA, NFIX, NFKBIA, NFKBIZ, NFS1, NFXL1, NHERF1, NHERF2, NHSL3, NIPA1, NIPSNAP1, NISCH, NLRC5, NLRP2, NME3, NMRAL1, NOP9, NPC2, NPDC1, NPTXR, NR1D1, NR2F6, NRBF2, NRBP2, NRDE2, NSMCE4A, NSMF, NT5C2, NT5DC2, NTHL1, NUMA1, NUMBL, NUP210, NUP58, NXN, OCIAD2, ODC1, ODF2L, OGDH, OGFR, OGG1, ORAI2, ORMDL3, OSBP, OSBPL10, OSBPL1A, OSBPL5, OXR1, P2RX4, P4HA2, PACC1, PACS2, PACSIN2, PAFAH2, PAG1, PANX1, PAPOLA, PAQR4, PARD3B, PARL, PARP10, PARP12, PARP4, PARP6, PATJ, PAXX, PCGF1, PCMT1, PCMTD2, PCTP, PCYT2, PDE7A, PDK2, PDLIM1, PDP1, PDS5B, PDXDC1, PDXK, PECR, PEDS1, PER1, PER2, PERP, PEX2, PFKFB2, PFKM, PGAP1, PGAP2, PGD, PGGT1B, PGP, PHACTR2, PHAF1, PHKA1, PHKG2, PHLDB1, PHLPP1, PI4KA, PIGC, PIGG, PIGO, PIGS, PIN1, PIP4P1, PISD, PITPNA, PITX1, PKP2, PLEK2, PLEKHG3, PLEKHG5, PLEKHM1, PLEKHO2, PLPP2, PLPPR2, PLS1, PLXNB2, PMPCA, PNKD, PNPLA2, PNPLA4, PNPLA6, PODXL2, POGLUT1, POLR2C, POMT1, POR, PPARA, PPCS, PPFIA1, PPL, PPP1CA, PPP1R13B, PPP1R26, PPP2R2D, PPP2R5C, PPTC7, PRDM15, PRDM2, PRICKLE3, PRKAB1, PRKAR1B, PRKCZ, PRKD2, PRMT2IP, PROM2, PROS1, PROSER1, PRPF38A, PRPF40B, PRR14L, PRSS23, PRUNE1, PRXL2B, PSAP, PSAT1, PSEN1, PSEN2, PSKH1, PSMB5, PSMB7, PSME1, PTER, PTGFRN, PTGR1, PTK7, PTP4A2, PTPN18, PTPN9, PTS, PYGO2, RAB11FIP3, RAB21, RAB27A, RAB3B, RAB40B, RABAC1, RAC3, RAD50, RAD9A, RAF1, RAI1, RALBP1, RALGDS, RANBP2, RAP1A, RARG, RASSF4, RAVER2, RBBP6, RBBP8, RBM38, RBM4B, RBPJ, RCAN3, RCCD1, REPIN1, REST, REX1BD, RGL2, RHBDF2, RHOBTB2, RHPN2, RILPL2, RIT1, RMDN3, RMND1, RMND5B, RNF123, RNF207, RNF4, RNF41, RPL15, RPL29, RPL3, RPL31, RPL36, RPL8, RPS15, RPS2, RPS6KA1, RPUSD1, RRBP1, RXRA, RYBP, SACK1G, SAP30L, SAPCD2, SASH1, SATB2, SAV1, SCAF4, SCAMP4, SCD5, SCML1, SCYL1, SDE2, SDF4, SEC16A, SEC23B, SECTM1, SEL1L3, SELENOO, SERGEF, SERINC3, SERPINB1, SERPINB9, SET, SETD1A, SETD6, SETD7, SFN, SGPL1, SH3BP1, SH3BP2, SH3BP4, SH3GLB2, SH3PXD2A, SH3PXD2B, SHANK3, SHLD2, SHROOM1, SHROOM2, SHTN1, SIGIRR, SIK3, SIN3A, SIRAL2, SIRT3, SIRT7, SIX4, SKP1, SLBP, SLC12A2, SLC12A7, SLC12A9, SLC1A5, SLC20A2, SLC25A15, SLC25A22, SLC25A23, SLC25A29, SLC26A6, SLC27A2, SLC2A4RG, SLC33A1, SLC35A2, SLC35A3, SLC35C1, SLC35E2B, SLC35F5, SLC35F6, SLC37A4, SLC38A10, SLC39A8, SLC41A2, SLC41A3, SLC44A2, SLC4A3, SLC4A8, SLC50A1, SLC71A1, SLC71A2, SLC7A2, SLC7A6, SMAD3, SMAD4, SMAGP, SMARCA4, SMARCD2, SMDT1, SMOX, SMPD1, SNAP29, SNAP47, SNAPC2, SNIP1, SNRPA1, SNTB1, SNTB2, SNX13, SNX18, SOCS2, SOCS4, SORT1, SOX12, SPATA13, SPATA20, SPG11, SPG7, SPPL3, SPRING1, SPSB2, SQSTM1, SRBD1, SRC, SREBF1, SREBF2, SRF, SRSF10, SRSF6, SSBP3, SSH1, SSH3, SSR1, SSU72, SSX2IP, ST3GAL5, ST6GALNAC4, STAP2, STARD3NL, STING1, STK17B, STK38, STMP1, STN1, STOML2, STX12, STX6, STX7, STXBP6, STYXL1, SUCLA2, SUN1, SURF4, SYAP1, SYNJ2, TACC1, TACC2, TAF4B, TANK, TAPBP, TARDBP, TBC1D1, TBC1D10A, TBC1D14, TBC1D16, TBC1D24, TBCEL, TBL1XR1, TBX3, TCAF1, TCAIM, TCF7L2, TDRKH, TEAD3, TECR, TELO2, TENM3, TENT4B, TES, TESK1, TET3, TEX264, TFRC, TGFBR2, TGIF1, TGOLN2, TIFA, TIMM13, TINAGL1, TJP2, TK2, TMCC1, TMCO6, TMED4, TMEM128, TMEM129, TMEM132A, TMEM141, TMEM14A, TMEM161A, TMEM167B, TMEM181, TMEM219, TMEM243, TMEM259, TMEM33, TMEM41B, TMEM50B, TMEM51, TMEM64, TMEM87B, TMEM9, TMEM98, TMOD3, TNFAIP8, TNK2, TNNT1, TNRC6B, TNS2, TOLLIP, TOM1, TOP3B, TOR4A, TP53BP1, TP53INP2, TP73, TPBG, TPCN1, TPD52, TPRA1, TPST2, TRABD, TRAK1, TRAPPC2L, TRAPPC8, TRAPPC9, TRERF1, TRIM16, TRIM2, TRIM68, TRIT1, TRMT1, TRMT11, TRMT61B, TRUB1, TSC2, TSC22D1, TSC22D3, TSPAN15, TSPAN6, TSPAN9, TTC13, TTC14, TTC3, TTC38, TTPAL, TUBGCP6, TVP23B, TWSG1, TXLNA, TXNL1, TXNRD1, TYRO3, UBAP2, UBB, UBE2E1, UBE2Q1, UBE2W, UBE4B, UBQLN1, UBXN2A, UBXN6, UBXN7, UCP2, UFSP2, UGGT2, UGP2, ULK1, ULK3, UNC119B, UNC45A, UNKL, UPF3A, UQCR10, USP14, USP16, USP20, USP30, USP46, USP6NL, USP7, UVSSA, VAMP8, VAV2, VDR, VPS13A, VPS35L, VRK2, WBP1L, WDR27, WDR90, WIPF2, WLS, WWP1, XKR8, XYLT2, YIPF2, YTHDF1, ZBTB10, ZBTB22, ZBTB24, ZBTB4, ZBTB48, ZBTB7A, ZBTB7B, ZC3H12A, ZC3H18, ZC3H4, ZCCHC14, ZCCHC7, ZDHHC13, ZDHHC16, ZDHHC18, ZDHHC23, ZDHHC7, ZFP62, ZFYVE27, ZMIZ1, ZNF181, ZNF251, ZNF276, ZNF324, ZNF41, ZNF438, ZNF511, ZNF581, ZNF598, ZNF629, ZNF652, ZNF703, ZNF74, ZNF839, ZNF91, ZNRF1, ZNRF3, ZXDC, ZYG11B
